Gene lists read by software from the paper's tables and supplementary files (Rummagene). Names were converted to human gene symbols, whatever the organism studied; row order is not kept.

Genes (9): GBP2, GSDMD, GAPDH, NEK7, NLRP3, CASP1, CASP5, SCAF11, CASP4
Column: TEMI_A_2492206_SM6182.docx-1-Name

Paper: PMC12016274
